Paper: PMC2975553
Source: Rummagene, which extracts columns of genes from supplementary tables. Genes are given as human symbols even where the study used another organism, and not in the table's order.

Column: v1.xml-Table_I-Symbol
Genes (17): ABCD3, ACAT2, CAT, CROT, CYP51A1, DGAT2, EBP, FAAH, FDPS, GSTA2, HSD17B7, IDI1, LDLR, LSS, MT1A, MT2A, NSDHL
